Paper: PMC11077675
Source: Rummagene, which extracts columns of genes from supplementary tables. Genes are given as human symbols even where the study used another organism, and not in the table's order.

Column: ADVS-11-2309491-s001.pdf-0-Antibodies
Genes (13): ATF6, BGLAP, CD81, CD9, DDIT3, EIF2AK3, GAPDH, HSPA5, MAP1LC3A, PTPN11, SP7, SPP1, TSG101

Column: ADVS-11-2309491-s001.pdf-1-Gene_name
Genes (9): ATF6, BGLAP, DDIT3, EIF2AK3, ERN1, GAPDH, HSP90B1, HSPA5, SPP1
